Paper: PMC11394105
Gene lists read by software from the paper's tables and supplementary files (Rummagene). Names were converted to human gene symbols, whatever the organism studied; row order is not kept.

Column: animals-14-02569.nxml-Table_6-Gene_Name; animals-14-02569.nxml-Table_7-Items
Genes (10): HBB S100A8 SCN2A FABP1 SLC2A8 ZFYVE19 RBP4 MT-CO3 SLC29A1 RAB4A
